Paper: PMC13679745
Gene lists read by software from the paper's tables and supplementary files (Rummagene). Names were converted to human gene symbols, whatever the organism studied; row order is not kept.

Column: v1.xml-Table_1-Gene
Genes (14): ABCB5, ACSF3, CLMP, DACH1, FGFRL1, ID3, LDHAL6A, METRNL, MLYCD, NBEA, SENP1, SLC20A1, SOD2, TPK1
